Gene lists read by software from the paper's tables and supplementary files (Rummagene). Names were converted to human gene symbols, whatever the organism studied; row order is not kept.

Genes (16): INHBB, SNX5, TMEM132C, SFRP2, PROM1, CEMIP2, EPB41L1, COL4A2, MMP1, ALDH1A2, PPL, B2M, ITGA8, THBS4, KPNA2, TTR
Column: pone.0191213.s006.docx-0-Gene_name
Caption: controls. The primers were designed using the Primer 5 software (Primer Biosoft International, USA); **S1 Table**  Primers for real-time PCR.(DOCX)  Click here for additional data file

Paper: PMC5800542
